Gene lists read by software from the paper's tables and supplementary files (Rummagene). Names were converted to human gene symbols, whatever the organism studied; row order is not kept.

Genes (6): CASTOR1, GBA1, GBA2, GBE1, GBF1, NIPSNAP2
Column: 42003_2024_6812_MOESM1_ESM.pdf-2-GATSL1; 42003_2024_6812_MOESM2_ESM.pdf-13-GATM

Genes (7): CASTOR1, GATM, GBA1, GBA2, GBE1, GBF1, NIPSNAP2
Column: 42003_2024_6812_MOESM1_ESM.pdf-3-Gene

Genes (8): CASTOR1, CASTOR2, GATM, GBA1, GBA2, GBE1, GBF1, NIPSNAP2
Column: 42003_2024_6812_MOESM2_ESM.pdf-6-Gene

Paper: PMC11380668
